Paper: PMC12100293
Gene lists read by software from the paper's tables and supplementary files (Rummagene). Names were converted to human gene symbols, whatever the organism studied; row order is not kept.

Column: fphys-16-1576310.nxml-TABLE_5-Abbreviated_form
Genes (12): MTRF1, EEF2, GNMT, SYT17, MAP3K19, TOMM34, CLEC1A, GRHPR, ANKRD1, CEP63, GLO1, BPIFA3
